Paper: PMC12372979
Source: Rummagene, which extracts columns of genes from supplementary tables. Genes are given as human symbols even where the study used another organism, and not in the table's order.

Column: JCMM-29-e70787-s010.xlsx-Sheet1-Unnamed_7
Genes (105): AAK1, ACACB, ACVR1, ACVRL1, ADAM10, ADRB1, AKR1B1, AKR1C1, ALOX12, ANPEP, APEX1, AVPR1B, AXL, C5AR1, CACNA1B, CAPN1, CBX4, CCR1, CDC25C, CDK1, CDK5, CFTR, CHKA, CLK4, CSNK2B, CTSD, CYP3A4, DCUN1D1, DPP7, DPP9, DRD1, DUSP3, ENPP1, ERAP1, ERN1, F13A1, FFAR4, GBA2, GLO1, GLRA1, GLS, GPBAR1, GRIA2, GRIN1, GRK5, GSK3B, GUSB, HDAC2, HDAC8, HIF1A, HSD17B10, HSP90AA1, IMPDH2, KCNA5, KDM4A, KEAP1, KLF5, LDHB, LGALS3, MAOA, MC5R, MDM4, METAP2, MIF, NAAA, NFE2L2, NFKB1, NLK, NOX1, NPC1, NR1I2, NR3C2, NR4A1, NTRK3, P2RX4, PDE11A, PDE3A, PDE3B, PIK3R1, PIN1, PLAT, PRCP, PRKCZ, PSMB1, PTPN11, RORB, RPS6KA1, RPS6KA3, RXFP1, S1PR5, SCD, SCN3A, SERPINE1, SLC2A1, SLC6A5, STAT1, TBK1, TDP1, TFPI, THRA, TNIK, TOP2A, TRIM24, TTR, XDH

Column: JCMM-29-e70787-s004.xlsx-Sheet1-Table_S5_Patient_details_of_the_PDOs
Genes (90): ABL1, ABRAXAS1, AKT1, ALK, APC, AR, ATM, ATR, BAP1, BARD1, BCL2, BLM, BRAF, BRCA1, BRCA2, BRIP1, BTK, CCND1, CD274, CDK12, CDK4, CDK6, CDKN2A, CHEK1, CHEK2, DDR2, EGFR, ERBB2, ERBB3, FANCA, FANCC, FANCD2, FANCE, FANCF, FANCL, FANCM, FGFR1, FGFR2, FGFR3, FLT3, GEN1, GNA11, GNAQ, HRAS, IDH1, IDH2, JAK1, JAK2, JAK3, KIT, KRAS, MAP2K1, MET, MRE11, MTOR, NBN, NF1, NF2, NRAS, NTRK1, NTRK2, NTRK3, PALB2, PDCD1, PDGFRA, PDGFRB, PIK3CA, PPP2R2A, PTCH1, PTEN, RAD50, RAD51B, RAD51C, RAD51D, RAD54L, RAF1, RB1, RECQL, RET, RINT1, ROS1, SLX4, SMAD4, SMO, TP53, TSC1, TSC2, VEGFA, VEGFB, WRN
